Paper: PMC9665025
Source: Rummagene, which extracts columns of genes from supplementary tables. Genes are given as human symbols even where the study used another organism, and not in the table's order.

Column: 41467_2022_34297_MOESM4_ESM.xlsx-Figure_S3-Unnamed_0; 41467_2022_34297_MOESM4_ESM.xlsx-Figure_S9-Unnamed_0
Genes (10): IL5 IL4 IL13 IL10 IL17A IL2 IL6 IL22 IL9 IL17F
